Paper: PMC8907344
Source: Rummagene, which extracts columns of genes from supplementary tables. Genes are given as human symbols even where the study used another organism, and not in the table's order.

Column: 41598_2022_6793_MOESM5_ESM.xlsx-Validated_Known_SIRT2_Subtrates-Symbol
Caption: ones with opposing changes in both SIRT2 knockdown and SIRT2 overexpression. For instance, Fig. **S4**  Supplementary Table S4
Genes (83): ACLY, AKR1C1, ALDOA, ANKLE2, ATRIP, BARD1, BUB1B, CDC20, CDH1, CDK9, CEBPB, CTTN, DUSP1, ENO1, EP300, EPAS1, FKBP1A, FNDC5, FOXO1, FOXO3, G6PD, GAPDH, GCKR, GRIA1, GSK3A, GSK3B, H3C1, H3C10, H3C11, H3C12, H3C13, H3C14, H3C15, H3C2, H3C3, H3C4, H3C6, H3C7, H3C8, H4C1, H4C11, H4C12, H4C14, H4C15, H4C2, H4C3, H4C4, H4C5, H4C6, H4C8, H4C9, HIF1A, HSP90AA1, IDH1, KRAS, KRT8, LDHA, MAPK8, NFATC2, PARD3, PARP1, PCK1, PGAM1, PGAM2, PGK1, PHGDH, PKM, PPARGC1A, PRLR, RAD52, RELA, RRM2, SMC1A, SNAI2, TIAM1, TP73, TUBA1A, TUBA1B, TUBA1C, TUBA3C, TUBA3D, TUBA3E, TUBA4A

Column: 41598_2022_6793_MOESM5_ESM.xlsx-Valdiated_SIRT2_Subtrates_in_MS-Validated_Known_SIRT2_Substrates
Caption: ones with opposing changes in both SIRT2 knockdown and SIRT2 overexpression. For instance, Fig. **S4**  Supplementary Table S4
Genes (51): ACLY, AKR1C1, ALDOA, ANKLE2, ATRIP, BARD1, BUB1B, CDC20, CDH1, CDK9, CEBPB, CTTN, DUSP1, ENO1, EP300, EPAS1, FKBP1A, FNDC5, FOXO1, FOXO3, G6PD, GAPDH, GCKR, GRIA1, GSK3A, GSK3B, HIF1A, HSP90AA1, IDH1, KRAS, KRT8, LDHA, MAPK8, NFATC2, PARD3, PARP1, PCK1, PGAM1, PGAM2, PGK1, PHGDH, PKM, PPARGC1A, PRLR, RAD52, RELA, RRM2, SMC1A, SNAI2, TIAM1, TP73

Column: 41598_2022_6793_MOESM5_ESM.xlsx-Valdiated_SIRT2_Subtrates_in_MS-High_Confidence_Direct_SIRT2_Deacetylation_Targets
Caption: ones with opposing changes in both SIRT2 knockdown and SIRT2 overexpression. For instance, Fig. **S4**  Supplementary Table S4
Genes (177): ACIN1, ACLY, ACOT13, AFF4, AHNAK, AHSA1, ALDOA, ANXA1, AP3S1, ARID1A, ATP5PO, BAZ1A, BCL9, BCLAF1, BOD1L1, BRD1, BRD4, CAP1, CAPN2, CAPZA1, CAST, CBX3, CCAR2, CIZ1, CKAP5, CLINT1, CREBBP, CSRP1, CTBP2, CTTN, CUL4B, CYCS, DAZAP1, DDX10, DDX19A, DHX9, DIDO1, DLD, DOCK7, DUS3L, DYNC1LI1, EEF1B2, EFHD2, EHHADH, EIF4G2, EML4, ENO1, EP300, EP400, EPRS1, EPS15, EYA3, FASN, FBXO22, FUBP1, GAPDH, GNL1, H2BC21, HADHA, HAT1, HEBP2, HMGN2, HNRNPA2B1, HNRNPC, HNRNPL, HNRNPU, HSD17B4, HSP90AA1, HSPD1, HSPE1, ILK, ILKAP, INTS12, JADE3, KHSRP, KRT18, KRT8, LAD1, LIG3, LIMA1, LIMD1, LMNA, MAML1, MAP4, MAPT, MATR3, MDH2, MEAF6, MED12, MEF2A, MKI67, MLLT3, MRTFB, MTREX, MTUS1, MYH9, NFXL1, NME1-NME2, NOLC1, NPM1, NSD1, NSUN2, NUCKS1, NUDT9, NUP153, NUP214, NUP50, OR2B3, OTUD4, PAICS, PARP1, PCNP, PDS5B, PHF3, PHF5A, PKM, PLEC, PPA2, PPIA, PPIAL4G, PPP1R12A, PRRC2A, PRRC2C, PSMB7, PTBP1, PTMA, PXDN, RANBP1, RANGAP1, RBBP6, RNF7, RO60, RPL22L1, RPS27A, RPS6, RSL1D1, S100A6, SAFB, SEPTIN9, SERBP1, SET, SF3B6, SGO2, SKI, SLC25A5, SLC25A6, SNRNP200, SNRPG, SRP68, SRRM2, TAF4, TCEA1, TCOF1, TCP1, TERF2, THRAP3, THYN1, TMSB10, TPD52, TPI1, TPM3, TRIM28, TRIM33, UBAP2L, VBP1, WAC, WAPL, WBP11, XRCC1, YTHDC1, ZC3H11A, ZC3H15, ZC3H4, ZCCHC7, ZMIZ1, ZNF512B, ZYX

Column: 41598_2022_6793_MOESM5_ESM.xlsx-Valdiated_SIRT2_Subtrates_in_MS-Validated_Known_SIRT2_Substrates_Identified_in_MS_MS_Analysis
Caption: ones with opposing changes in both SIRT2 knockdown and SIRT2 overexpression. For instance, Fig. **S4**  Supplementary Table S4
Genes (10): ACLY, ALDOA, CTTN, ENO1, EP300, GAPDH, HSP90AA1, KRT8, PARP1, PKM

Column: 41598_2022_6793_MOESM3_ESM.xlsx-Peptide_Hits_List-Gene_Product
Caption: Supplementary Table S2
Genes (123): ACLY, AHNAK, ANXA1, AP3S1, ARID1A, BCL9, BCLAF1, BOD1L1, BRD1, CAP1, CAPN2, CIZ1, CLINT1, CREBBP, CTBP2, CYCS, DAZAP1, DDX10, DDX19A, DOCK7, DUS3L, DYNC1LI1, EEF1B2, EHHADH, EIF4G2, EML4, ENO1, EP300, EP400, EPS15, EYA3, FBXO22, GAPDH, GNL1, H1-2, H2BC14, H2BC5, H3C2, HEBP2, HMGN2, HNRNPA2B1, HNRNPC, HNRNPL, HNRNPU, HSD17B4, ILK, ILKAP, INTS12, JADE3, KHSRP, KRT18, KRT8, LAD1, LIG3, LIMD1, LMNA, MAP4, MAPT, MDH2, MEAF6, MED12, MEF2A, MRTFB, MTUS1, MYH9, NFXL1, NME1-NME2, NOLC1, NPM1, NSUN2, NUDT9, NUP214, OR2B3, OTUD4, PAICS, PDS5B, PHF5A, PLEC, PPIA, PPIAL4G, PPP1R12A, PRRC2A, PRRC2C, PTBP1, PXDN, RANBP1, RBBP6, RNF7, RO60, RPL22L1, RPS27A, RSL1D1, S100A6, SAFB, SEPTIN9, SERBP1, SF3B6, SLC25A5, SNRNP200, SNRPG, SRP68, TAF4, TCEA1, TCOF1, TCP1, TERF2, THYN1, TMSB10, TPI1, TPM3, TRIM28, TUBA1C, UBAP2L, VBP1, WAC, WAPL, WBP11, YTHDC1, ZC3H15, ZCCHC7, ZMIZ1, ZNF512B, ZYX

Column: 41598_2022_6793_MOESM4_ESM.xlsx-Protein_Hits_List-All_Symbols
Caption: Supplementary Table S3
Genes (184): ACIN1, ACLY, ACOT13, AFF4, AHNAK, AHSA1, ALDOA, ANXA1, AP3S1, ARID1A, ATP5PO, BAZ1A, BCL9, BCLAF1, BOD1L1, BRD1, BRD4, CAP1, CAPN2, CAPZA1, CAST, CBX3, CCAR2, CIZ1, CKAP5, CLINT1, CREBBP, CSRP1, CTBP2, CTTN, CUL4B, CYCS, DAZAP1, DDX10, DDX19A, DHX9, DIDO1, DLD, DOCK7, DUS3L, DYNC1LI1, EEF1B2, EFHD2, EHHADH, EIF4G2, EML4, ENO1, EP300, EP400, EPRS1, EPS15, EYA3, FASN, FBXO22, FUBP1, GAPDH, GNL1, H1-2, H1-4, H2BC14, H2BC3, H2BC5, H3C2, H4C15, HADHA, HAT1, HEBP2, HMGN2, HNRNPA2B1, HNRNPC, HNRNPL, HNRNPU, HSD17B4, HSP90AA1, HSPD1, HSPE1, ILK, ILKAP, INTS12, JADE3, KHSRP, KRT18, KRT8, LAD1, LIG3, LIMA1, LIMD1, LMNA, MAML1, MAP4, MAPT, MATR3, MDH2, MEAF6, MED12, MEF2A, MKI67, MLLT3, MRTFB, MTREX, MTUS1, MYH9, NFXL1, NME1-NME2, NOLC1, NPM1, NSD1, NSUN2, NUCKS1, NUDT9, NUP153, NUP214, NUP50, OR2B3, OTUD4, PAICS, PARP1, PCNP, PDS5B, PHF3, PHF5A, PKM, PLEC, PPA2, PPIA, PPIAL4G, PPP1R12A, PRRC2A, PRRC2C, PSMB7, PTBP1, PTMA, PXDN, RANBP1, RANGAP1, RBBP6, RNF7, RO60, RPL22L1, RPS27A, RPS6, RSL1D1, S100A6, SAFB, SEPTIN9, SERBP1, SET, SF3B6, SGO2, SKI, SLC25A5, SLC25A6, SNRNP200, SNRPG, SRP68, SRRM2, TAF4, TCEA1, TCOF1, TCP1, TERF2, THRAP3, THYN1, TMSB10, TPD52, TPI1, TPM3, TRIM28, TRIM33, TUBA1C, UBAP2L, VBP1, WAC, WAPL, WBP11, XRCC1, YTHDC1, ZC3H11A, ZC3H15, ZC3H4, ZCCHC7, ZMIZ1, ZNF512B, ZYX
